Paper: PMC5663700
Source: Rummagene, which extracts columns of genes from supplementary tables. Genes are given as human symbols even where the study used another organism, and not in the table's order.

Column: 41467_2017_1345_MOESM4_ESM.xlsx-Supplementary_Data_1-Supplementary_data_1_Kinases_coefficients_at_alpha_values_from_0_1-1
Caption: an algorithm based on elastic net regression. This approach is similar to previously described methodology**1**  Supplementary Data 1
Genes (162): NEK11, CSK, GRK7, TGFBR2, CAMKK1, CLK1, DMPK, FGFR3, SRPK2, HIPK4, GRK6, AKT2, ULK3, PAK4, MKNK2, DYRK2, PAK3, EPHA4, MAPKAPK2, EPHA7, EPHA1, PTK6, DYRK1B, DCLK2, ZAP70, FER, BLK, RIPK2, ABL1, RPS6KA6, STK33, LRRK2, PLK2, ULK1, SGK2, SYK, MAP2K6, PIM1, NEK9, NEK1, TBK1, STK11, CAMK4, EGFR, MARK4, FGFR2, MAPKAPK3, MARK3, STK16, JAK2, ALK, PAK5, EPHA3, GRK3, JAK1, BRSK2, CLK3, PIM3, CSNK1G2, BRAF, FYN, CLK2, RPS6KA2, TAOK1, RAF1, EPHA5, EPHA6, AXL, MKNK1, PIM2, RPS6KA1, TXK, NTRK2, GRK2, SRPK1, TSSK2, NTRK1, IRAK1, WEE1, ITK, RPS6KA3, FGFR1, NLK, MAP2K2, IGF1R, DYRK4, MAPK10, ULK2, SRMS, HIPK2, BRSK1, TYK2, EPHA8, PAK1, SGK1, EPHB1, LYN, CAMKK2, NEK7, VRK1, MUSK, DDR2, DAPK2, NTRK3, HIPK3, MAPK8, WNK3, DAPK1, FLT3, NEK6, CSF1R, INSR, ROCK1, RET, ARAF, LCK, MAP3K2, FGFR4, PTK2B, CLK4, STK26, HIPK1, GRK4, PAK2, CHEK1, EPHB2, FGR, TNK2, PAK6, ROCK2, NEK2, PRKX, MAPK3, BTK, CHEK2, TLK2, SIK2, MAPK9, MARK1, MAP3K3, MAP2K1, IRAK4, GRK5, TEC, AKT1, PLK1, NEK3, EPHB4, TTK, EPHA2, NEK4, DSTYK, JAK3, MELK, PLK3, AKT3, EPHB3, WNK2, HCK, DYRK3, LIMK1, PASK
